Paper: PMC5454902
Gene lists read by software from the paper's tables and supplementary files (Rummagene). Names were converted to human gene symbols, whatever the organism studied; row order is not kept.

Column: ijms-18-00989.nxml--Primer
Caption: RT reagent (Takara, Shiga, Japan) and SYBR Premix Dimer Eraser (Takara, Shiga, Japan) kits. **Table 3**  Quantitative real-time PCR primer sequencesβ-actinIL-1βIL-8IL-6TLR-4TNF-αOPGRUNX2OPN
Genes (5): TNFRSF11B TLR4 SPP1 RUNX2 IL6
